Gene lists read by software from the paper's tables and supplementary files (Rummagene). Names were converted to human gene symbols, whatever the organism studied; row order is not kept.

Genes (775): CRNN, FGA, SLC36A2, SLITRK1, ZDHHC1, PCCA, COMP, SPARCL1, KLK3, DYNLL1, SLC15A2, FLNB, ACADM, DSG2, SLC44A4, C3, UGP2, CFL2, HNRNPL, KRT6A, HDAC2, YWHAH, PALS1, USP14, RRAS2, FLOT1, SPINK5, MINK1, PROM2, KLK1, ANXA6, PGLYRP1, OSTF1, SPOCK2, SLC3A1, HSPG2, SORBS3, SHANK2, SCUBE2, PROZ, SLC22A13, FCGBP, SLC5A12, TMEM192, CYBA, CKB, NAGK, RNASEH2B, TTR, C1S, PGM1, HSP90AB1, PGD, HRC, MT1X, SPRR1B, EIF2S1, SERPINA7, S100A8, PDE8A, YWHAB, ANGPTL2, CFL1, DYRK2, CAPG, YWHAE, CYS1, CTSH, ISLR, WIPF2, PSME1, HADH, CAT, COPB2, ENO1, B4GALT1, RNASE6, B3GNT2, PLBD1, ACTN4, STK24, PRAM1, UMOD, MNDA, LTBP1, A1BG, MFGE8, GPC3, SERPINF2, ATP6V1A, DDAH1, EFHD2, PRKCI, GDI2, LAMA5, SERPINC1, CD2AP, VAMP8, PGAM1, ITIH4, SLCO4C1, RIPOR2, HMGB2, ALDH1L1, HGD, STK10, SPRR3, GPD1, TBC1D10A, PGLYRP2, LAMC1, HSPA4, MXRA8, ACTB, PLEC, SLC26A6, CNBP, SPRR2A, MASP2, HP, MATR3, FGG, SLC34A2, TRA2B, MYO1F, NEDD4L, ZNF185, LCP1, CD63, ALDH1A3, F2, HDAC7, SLC35F6, MVB12A, SRRM1, IDH1, EIF2S2, IGFBP7, CA4, CLIC4, PGRMC2, AMBP, ATRN, UMAD1, CYB5A, CC2D1A, APOH, TNXB, KNG1, AGT, RAB10, SLC44A2, SLC22A12, SIAE, GNB1, RDX, HNRNPK, SLC4A4, TMPRSS2, HAMP, SLC47A1, PKN2, PKM, BAIAP2L1, CLDN10, S100P, TPI1, FGL2, KRT4, FLG2, CDC42BPB, CFI, KCNK5, VTA1, CHMP3, PGRMC1, RAB11FIP1, SLC2A5, ARSB, BAIAP2, VPS37D, SERPINA1, GPRC5C, PDIA6, CEL, ARPC5, SMIM1, ANG, UBA1, RPL12, GPRC5A, TGOLN2, KRT10, SRC, SMIM24, KRT2, SERPINA5, MINPP1, SPINT2, CAST, UQCRB, DPP7, INPP5E, C5AR1, TTYH3, RAP1B, TPM3, HSP90AA1, DBN1, PSAP, ZYX, USP8, SLC7A8, ITIH5, PRKAB1, PTPN13, PDIA3, NRP1, RAB5C, PTPRO, ENPEP, APOA1, BAG3, PPL, MUC1, UNC5CL, SEC31A, CPNE3, GCA, RAP1GAP, PLS3, ATP6V1E1, GM2A, EVA1A, PPA1, OLFM4, CTTN, SLPI, ASPSCR1, VCL, MYEF2, TIMP1, FLOT2, EFEMP2, CAB39, COBLL1, SLC22A8, EPS15, CAPZB, ATP6V1G3, GUSB, EZR, PRDX6, GALNT18, TMEM63A, SPNS1, ATP6V0A4, EGF, GAS1, VPS9D1, KCP, VTN, SERPINB1, S100A6, ANXA7, STXBP4, CALD1, NUCKS1, MSN, ANXA4, CPVL, MAPT, SHMT1, SYTL1, PIP, ARL13B, S100A13, MISP3, ACO1, CMBL, CD14, MGAM, FBLN1, PRDX3, ATP6V0D1, AHNAK, ZRANB2, FGD3, ROBO4, PFN1, FOLR1, ATP1B1, TXN, GPI, NCK1, ADAM9, C1R, HNRNPU, TOM1L1, CA2, CRISP1, AMN, P2RX4, CST6, KRT18, LMAN2, MT1G, SLC5A8, CD9, FSTL1, CLU, LSP1, ANXA11, CP, MVB12B, CPB2, SNX18, CRYAB, COL6A1, ACTN1, PODXL, ECHS1, ITIH2, TF, BBOX1, SRRM2, ADAM10, PTGES3, PRTN3, CAMK2D, SPAST, SOD3, RILPL2, SLC12A1, LYN, PRCP, GPRC5B, RAB11FIP5, H1-3, APOC1, PDCD6IP, C9, SLC9A3, COL4A1, TOM1, ILF3, IGFBP6, PIGR, RBP4, UFD1, KALRN, CTSG, VASN, PGLS, PRDX2, RBM39, EPS8, SLC34A1, EPB41L1, DDAH2, SVIP, ATP8A1, TRIP10, CCM2, PFN2, S100A11, SLC5A1, TMBIM1, MESD, VPS28, ATP6V1G1, KIF5B, ECM2, ASS1, SBSN, PACSIN3, SFN, RECK, SACK1F, EHD1, PROM1, SAPCD2, APOD, SLC17A5, ATP1A1, ALB, ITM2B, DCD, BPI, TSG101, SHC1, ANKIB1, PROC, CDH16, CSPP1, NSFL1C, C11orf52, C1orf116, PLAT, U2AF2, HPX, CALR, POMGNT1, NPM1, GPX4, SEMG1, TAGLN2, GSTM3, GGH, LYZ, CUBN, PRKAR2A, PTPRJ, EPS8L2, CRYL1, P2RX3, SLCO2B1, SPRR1A, ENPP2, BIN1, PGK1, COL4A2, NEU1, CAPN7, MMP9, NMNAT1, CAP1, SDF4, NAPRT, PKD1, NDRG1, GC, ALDOA, HDAC1, DNM2, GNA11, CR1, ATP6V0A1, SCARF2, LTA4H, TM7SF3, SERPING1, PLA2G15, MB, ASAH1, VASP, SH3KBP1, HABP2, IGFBP4, SKIC2, EIF5B, MTDH, WIPF1, GNAI3, PLG, AZGP1, CHMP1B, STIP1, APOA5, PSCA, F11, ABCB1, RAPGEF3, DIP2C, NPR3, GRHPR, STX7, SLC1A1, ALDOC, GLB1, SPP2, PAK4, S100A12, AHSG, GRN, PTPRS, EIF3J, CLCN7, LBR, TKFC, APOC3, FLNA, MME, GAS6, SNAP23, NAPSA, SLC12A3, ARHGAP18, C8A, IST1, PDZK1, CHGB, YWHAG, PCK1, CLDN14, BASP1, ITGAM, RAB35, FBP1, IGFBP2, MAN1A1, APP, HSPA8, GPC4, SYT7, PKD2, ARF6, ARHGAP1, PA2G4, SEMG2, PLAU, ELANE, FUS, CRIP2, BCR, CETN2, FASN, DCAF8, HINT3, DPEP1, GNAS, CLIC1, A2ML1, DSTN, FLG, SRSF2, FN1, STK11, STOM, ABHD14B, TRPV5, LASP1, HSPA5, DPP4, PAK1, GNAI1, PDCD10, CARHSP1, SLC13A3, ANXA2, SMO, THBS1, JCHAIN, LEAP2, CHMP4B, HSPH1, ATP6V1C1, HUWE1, HSP90B1, PCBP2, DYNC1LI1, LTF, APCS, ATP6V1H, SLC19A3, S100A9, HLA-B, PAXX, RCSD1, SEMA7A, RAB12, RPTOR, SPAG9, SLC3A2, ARHGDIA, ERP29, RAB8A, CNTN1, ACAT1, BROX, VDAC1, C7, RNASE1, PELI1, ACLY, S100A16, RRAS, PPIB, LMNA, PAM, PRKAR1A, BHMT, C1RL, TMEM132A, GLA, PRDX1, MARCKSL1, LCN2, HNRNPA1, LIMA1, SOD1, H1-5, PAK2, TOGARAM1, IQGAP1, APOE, SORL1, RETN, NCKAP1, SLC28A1, CD81, APOL1, TKT, TAOK1, HNRNPA2B1, NID1, ACE2, SELENOP, CCDC6, SUB1, SPP1, NHERF1, WASF2, CANX, MYH9, EPHB4, DOK3, CPM, SCIN, CNDP2, PTPRC, PFKFB2, IGFBP5, MFSD1, PPIA, MPST, CHMP2A, MYO6, HMCN1, MAPK1IP1L, IGFBP3, HRG, ANGPTL1, PGM2, ARPC5L, EFEMP1, CYBRD1, THBS4, GPX3, PTER, MMP7, PPA2, PAPPA2, SLC2A9, IGF2R, HADHA, RNF167, FGB, ANPEP, GANAB, CLEC3B, CST3, ANO6, RTN3, GFPT1, MPO, PRKCD, SERPINF1, CTSS, HDGF, ULBP3, SCEL, CHI3L1, TNIK, GLG1, ATOX1, ARPC2, SEPTIN2, RNASE2, PCSK9, KRT9, STXBP2, H1-2, USP5, CPNE8, KRT13, KIF12, STRADB, CTSA, GNAQ, SLC2A13, HBB, DEFB1, ANXA1, GBF1, RENBP, CTSB, KRT1, ERP44, EHD4, CPN2, ACP3, ALPL, LSR, ALDOB, TCEAL3, TUBA4A, AIFM1, OGN, YWHAZ, KIF3B, AGRN, CFH, ADAMTSL2, OLR1, EWSR1, IL6ST, GSN, ARL8B, NEK9, LDHB, LGALS3BP, AQP2, PATJ, CTDSP1, KHSRP, SDCBP, MYL6, CALML3, LRRK2, SLK, ABCC2, VPS29, PELI2, CHMP5, UCHL1, KRT14, VPS37B, GAPDH, PLTP, IGFALS, F12, CDH11, TIMP2, DYNLL2, CPNE6, SLC26A11, ITGB1, LEUTX, LAP3, ALDH6A1, SERPINA3, MARCKS, CZIB, MUC6, CHMP2B, EIF5A, PLCL1, AKR1A1, NCF2, MAPK1, CAMP, STMN1, SERPINA4, RNF31, ARHGDIB, CAPZA1, ZFYVE19, QSOX1, MDH1, APOA4, RAP1A, APPL1, CCNY, COL6A3, LRG1, LILRA3, SQSTM1, HSPB1, LRP2, FRK, RAB44, MEGF8, TPMT, EPS8L1
Column: mmc4.xlsx-With_Forbidden_Zones_1-Unnamed_1
Caption: Supplementary Data 3

Genes (739): CST6, HP, DPP4, PAK2, SMO, SLPI, PAPPA2, PDIA6, HDGF, BIN1, ACE2, FBP1, PKN2, KIF12, DSTN, HADH, ERP44, SLC12A3, OGN, RBM39, TPP1, KRT14, MYO1F, S100A12, NDRG1, APOC1, ALDOB, C1orf116, SLC2A5, SERPINA7, CYSTM1, SLC26A6, SHMT1, EIF5B, PROC, PRKCE, LTF, C9, HRG, POMGNT1, IGFBP7, CR1, APOH, ACAT1, KNG1, B4GAT1, PPA2, MXRA5, CLU, GPX4, COMP, PTPRJ, ITIH5, VAT1, APOD, MYEF2, YWHAE, SPP1, ZDHHC1, LTA4H, MFGE8, CAMK2D, CCDC6, MARCKSL1, CPN2, PAK4, CYBRD1, GUSB, NPM1, VDAC1, SLC22A8, FGA, THBS4, BROX, TRPV5, SPRR2A, NSFL1C, IGFBP4, FRK, HSPB1, CRYAB, SLC36A2, SPRR1B, YWHAQ, GPRC5C, TOM1L1, LRRK2, KALRN, CHMP4B, EPHB4, ECHS1, MOB1B, FCGBP, KRT18, PLTP, TMPRSS2, BIN2, FLNA, PALS1, YWHAB, AIFM1, RNASE6, CRISP1, SDCBP, VPS37D, CETN2, SLC47A1, CYS1, CHMP2B, SPOCK1, ZFYVE19, FLOT2, CPVL, LSP1, KCNK5, ENO1, VPS37B, LAMA5, ALDOA, NCK1, MTDH, PDZK1, FLG2, SLC34A1, CMBL, PRKAR2A, ATP1B1, PELI2, IGFBP2, RNF167, CPM, MPST, ABHD14B, BCLAF1, C11orf52, MSN, DCAF8, VCP, GLG1, S100A13, LMAN2, CFHR2, SRRM1, CILK1, LRG1, PODXL, MYH9, IGLL5, DYRK2, RTN3, SOD3, LILRA3, PLAU, CLCA4, CUBN, CSRP1, LASP1, CFD, ACTR3, AKR1A1, ARHGAP1, RNF31, DSC2, RRAS, KCP, A2ML1, PGM1, HLA-B, CFL1, S100A9, DBNL, BHMT, CTTN, SERPINA4, PHPT1, SERPINA5, MOB1A, NRP1, NELL1, S100A8, SPRR3, WIPF1, PPP1R11, RDX, SEPTIN2, ENPEP, ANGPTL2, S100A6, MUC6, F11, CPNE8, WASF2, ASS1, GC, VTA1, ATP6V1H, KRT13, SFN, SERPINB1, ITIH2, MFSD1, COL6A1, PAM, SLC22A12, APOE, PRDX6, U2AF2, KRT9, CLIC1, SLC12A1, ANXA4, TKFC, CST3, GNAS, SUB1, BAIAP2L1, ASAH1, SOD2, ITGAM, NID1, RNH1, GAPDH, STMN1, KRT1, RRAS2, ALDH1L1, PRKCD, ANXA11, ELANE, ADAM9, IGFBP5, GNAI3, C5, KLK1, SPINK5, RAP1B, COL6A2, SPOCK2, MVB12A, GNAI1, PGLS, ATP6V1C1, ACO1, RBP4, FOLR1, LYN, HCLS1, TF, VTN, CAMP, AHNAK, TMX1, TC2N, PGK1, EDF1, KRAS, TAOK1, RAB10, S100A11, CSPP1, APOL1, COPB2, TNXB, C5AR1, PROM1, SQSTM1, CDHR2, VASP, PLS3, MMP7, EPS8, C3, FN1, ATP6V0A1, GDF15, TGOLN2, SLC5A12, SLC15A4, TMEM192, CRNN, SPP2, ARHGDIA, MXRA8, MAP4, COPZ1, TAOK3, GCA, PIGR, CPNE6, CTSB, ACADM, ATOX1, USP14, MB, YWHAZ, PROM2, NUCB1, CAPG, EIF2S2, BPI, ARL8B, KRT6A, GGH, ANPEP, ABCB1, SDF4, GPRC5B, PRRC2C, DDAH1, RAB8A, SLC4A4, CHMP5, TOM1, RAPGEF3, SERPINA3, ARG1, RECK, SLC2A13, CAST, GPX3, SLC16A4, DDAH2, SLC3A1, NCF2, HMCN1, VASN, H1-2, NAPSA, PCK1, SLC44A4, PTPRC, PGAM1, TXNL1, PPIA, ZFYVE26, HRNR, GPC4, QSOX1, MARCKS, ANXA7, MESD, HSPA5, EPS8L1, CTNNA1, RAB11FIP5, SLC28A1, ERP29, MPO, AMBP, THBS1, CNBP, BBOX1, RALA, OLFM4, AHSG, ALB, PLBD1, DYNC1LI1, PDCD6IP, TPI1, GSTM3, SLC13A2, AOC1, SMIM24, PAXX, ZRANB2, SORL1, ANG, HAMP, CHGB, MAPK1IP1L, C1R, APOC3, HNRNPL, SPRR1A, HINT3, PLCG2, DEFB1, STOM, PPIB, SCUBE2, BNIP2, GRHPR, LTBP1, C7, FSTL3, IGFBP3, SLC5A8, CRYL1, ANXA2, MT1G, SVIP, PFN1, UMOD, NHERF1, F2, PIP, MGAM, SLC3A2, ADAM10, COL4A1, FGD3, VPS28, MME, PRCP, TKT, FGG, TTYH3, UCHL1, ATP8A1, ITM2B, S100P, HSPG2, H1-3, HINT1, PTPRS, SERPINF2, ATP6V1G3, FLOT1, TMBIM1, KRT2, GNA13, MMP9, PRDX1, ALDH1A3, CPNE3, ITGB1, ACTN4, CAPZB, PGLYRP1, ANKIB1, SERPINF1, HADHA, KRT4, SIAE, AKAP12, IGFALS, APOA5, PLG, PROZ, C8A, HSPA8, HABP2, SYTL1, TMEM238, CKB, ARF6, GRK2, GLB1, SEMA7A, A1BG, CD9, CHI3L1, EHD4, SLC35F6, DBN1, ACTB, SCPEP1, SELENOP, NUCKS1, COBLL1, GRN, RETN, SAPCD2, LSR, PGLYRP2, ARL13B, EZR, PA2G4, HSP90AA1, LCN2, MAN1A1, CNDP2, APOA1, GPC3, KRT10, TRIP10, P4HB, PRDX2, TXN, DIP2C, PAK1, PGM2, STX7, DCD, EIF3J, C1RL, STARD3NL, SRRM2, GNA11, ALPL, TIMP2, RNASE1, PLAT, CARHSP1, ARHGDIB, CD14, DPP7, NEDD4L, CYBA, CA4, MNDA, KHSRP, CALR, SLK, HSP90B1, SNX3, CTSA, SERPINC1, ILF3, SERPING1, GAS1, SEC31A, SPAG9, APCS, CHMP3, RNASE2, PCSK9, CTSL, GSN, ARPC2, WIPF2, GDI2, ANXA1, UQCRB, STK10, PTPRO, ATP6V0D1, ATP1A1, EEF2, CANX, EPCAM, MINK1, VCL, FLNB, KLK3, AQP2, ARHGEF10L, NPC2, IST1, LAP3, PTER, CAPN7, HBB, SERPINA10, HNRNPK, ANXA6, UFD1, TCEAL3, CAP1, HSPA4, RPL12, HSP90AB1, UBA1, ADAMTSL2, PSMD13, GALNT18, RILPL2, GPD1, RENBP, CZIB, DSG2, CEL, SCIN, ANGPTL1, UMAD1, FGB, NEU1, KHK, CFH, PLEC, SPARCL1, LYZ, CFL2, ITIH1, SYT7, CMPK1, SEMG2, CFI, RAP1A, DPEP1, STC1, RNASEH2B, ARHGAP18, INPP5E, SMIM1, BPNT1, LRP2, AGT, NAPRT, EFEMP1, UGP2, CD81, CTSH, STXBP4, SBSN, BASP1, ZYX, ACO2, GAS6, COL6A3, SPAST, IDH1, CHMP2A, EPS15, SUMO1, SLCO2B1, SLC7A8, FGL2, LMNA, B3GNT2, SOD1, MINPP1, TOGARAM1, HNRNPA2B1, HNRNPU, FBLN1, SHC1, ANO6, IGFBP6, PCK2, ACP3, RBM8A, BAIAP2, SKIC2, TPM3, COL4A2, JCHAIN, PSME2, CLEC3B, ITIH4, APP, CAB39, PLD3, CTSG, SNX18, ATP13A3, TAGLN2, VPS29, CD2AP, ARPC5, HSPH1, H1-5, LCP1, PDCD10, GPI, KIF5B, CCM2, CLCN7, ROBO4, STK24, LDHB, HNRNPA1, AGRN, SRC, SLC23A1, GM2A, S100A16, P2RX4, SCARF2, SHANK2, BCR, TMEM132A, ACSS2, APOA4, LAMC1, PSAP, PKD2, CLNK, CHMP1B, OSTF1, TSG101, SLC13A3, PGRMC1, CRIP2, PCCA, SERPINA1, SLC44A2, TIMP1, ISLR, SLC9A3, SLITRK1, PKM, HPX, PGD, CP, PACSIN3, PTGES3, MISP3, PATJ, TTR, MASP2, PGRMC2, RAB12, PSMA3, PLCL1, HDAC2, PKD1, RCSD1, MYL6, GFPT1, FASN, FLG, ARSB, PDE8A, AQP7, HRC, B4GALT1, CLIC4, EGF, PDZK1IP1, GANAB, TM7SF3, SLC17A5, DNM2, TOM1L2, SCEL, CDH11, NADK, ARPC5L, EWSR1, EFEMP2, PFN2, PFKFB2, VPS9D1, PTPN13, MAPT, PSKH1, SEMG1, ATP6V1A, SH3KBP1, OLR1, SAMM50, C1S, CA2, HDAC7, EPS8L2, STXBP2, FSTL1
Column: mmc4.xlsx-With_Forbidden_Zones_2-Unnamed_1
Caption: Supplementary Data 3

Genes (699): HLA-B, SLC13A3, CRISP1, CHMP2B, SRRM2, HSPB1, H1-2, PTGES3, GM2A, ICE1, FLNA, ITIH4, VASN, PODXL, PDCD6IP, BIN1, HSPA5, APP, VCL, MESD, SLC44A4, COBLL1, PLTP, SERPINA5, FGA, ZFYVE19, APOL1, DPP7, TMEM192, PRKCSH, MT1G, AHNAK, B4GAT1, COL6A2, ECM2, SPINT2, PAM, STK10, SPOCK2, RAB44, HCLS1, PSCA, FASN, MARCKSL1, RNASE2, TIMP2, LDHB, ASPDH, RNH1, FGL2, MINK1, LMNA, DOK3, LRRK2, TPI1, HNRNPA1, UMOD, HRG, AMBP, STOM, SLITRK1, IGFBP2, PKD1, CNBP, COL4A1, HPX, SLCO2B1, C3, SEC31A, TNIK, STARD3NL, CMBL, ASAH1, ENPP2, TOGARAM1, NEU1, ZYX, MYO1F, GNAI2, SLK, C11orf52, TAGLN2, F2, PPA1, CC2D1A, VPS13D, B4GALT1, UBR4, MME, HDGF, ATOX1, UGP2, OLR1, EIF2AK3, KRT14, IGFALS, IGFBP6, AMN, RAP1B, ACO1, JCHAIN, SEMA7A, GDI2, CHI3L1, PDZK1, CYB5A, PIGR, SORL1, STK11, SFN, BASP1, SLC26A6, TC2N, EVA1A, EWSR1, ANG, PCBP1, TAOK3, SPRR1B, CSRP1, GNAS, PRKCI, AGT, VPS29, PGM2, PRTN3, INPP5E, CNDP2, DNM2, SVIP, LSP1, GSN, SERPINA10, POMGNT1, CFD, RAPGEF3, SPP1, GAA, SRRM1, PGAM1, HRNR, LASP1, CPM, DYNC1LI1, ARPC2, SLC34A1, DYNLL1, SLC23A1, HADH, CARHSP1, ATP6V1C1, KRT13, SCPEP1, KIF5B, RNASE6, LSR, P2RX4, KRT18, CRNN, HNRNPL, MPST, SLC17A5, RNASE1, CFL2, SYTL1, CAPN7, IGFBP4, C9, ACLY, HSPA8, FLNB, HBB, ALDOB, MB, PRDX6, SACK1F, VPS37D, LAMC1, BROX, RECK, VPS28, CPN2, NEDD4L, P2RX3, SAPCD2, PROM1, DIP2C, MTDH, PAPPA2, MUC1, C1orf116, CCDC6, SPAG9, SLC5A1, WIPF1, FCGBP, ATP6V1G3, ANXA6, RILPL2, CCM2, NDRG2, RAB12, EFEMP1, GPD1, TTR, RRAS, EEA1, KRT9, FSTL1, EZR, PRDX2, DEFB1, PNP, FLG2, PTPRJ, NCF2, MEGF8, PGM1, LMAN2, PGLYRP2, HSP90AB1, KCNK5, CD81, SLC12A3, AHSG, GRN, SERPINC1, KRT1, ARHGAP18, RAB10, CLNK, APOC3, ANPEP, GDF15, RRAS2, YWHAZ, CEL, BAIAP2, TOM1L2, CDH11, STX7, RDX, CA2, ASS1, RNASEH2B, PRCP, ZNF185, NSFL1C, CTSG, MVB12A, PTPN13, CAPG, LRG1, APOA4, GAS1, F12, CHMP4B, WIPF2, EIF3J, LTA4H, CPNE8, FUS, TAOK1, RALA, ACTB, PA2G4, ANXA4, SNX18, DPEP1, RAP1A, RCSD1, SCARF2, PCK2, PAK4, FBP1, CYBA, ABCB1, CAP1, CAT, IGFBP7, HDAC1, CR1, FLG, PGLS, SEPTIN2, HAMP, SLC47A1, DCD, CHMP3, SDCBP, ILF3, PROZ, ITGAM, EFEMP2, KCP, ROBO4, EIF2S2, GPRC5C, S100A12, PAXX, STXBP2, PELI2, GSTM3, GPRC5A, ADGRG6, ARPC5L, ELANE, HADHA, EPS8L1, TM7SF3, CP, PLCL1, SCEL, GLG1, ANGPTL2, EPDR1, HSPA9, SLC16A4, THBS1, MYL6, LAP3, SLC15A2, UFD1, BCLAF1, UCHL1, SLC44A2, U2AF2, DSTN, CHMP2A, GPI, A2ML1, SIAE, OGFR, SERPINA7, PPIB, CHGB, FGB, DDAH1, BHMT, QSOX1, ACTN4, S100A11, UBA1, ERP29, CFI, SLC4A4, KALRN, MAPK1, LILRA3, SERPINA4, SLC2A9, ITIH5, CYS1, CAMP, HSPA4, PRKAR2A, MASP2, SOD3, PRDX1, GPX4, SLC5A8, YWHAE, RPL12, OGN, H1-3, ADGRF1, MMP9, EIF2S1, FLOT1, ENO1, CRIP2, CLEC3B, PGK1, CHMP1B, CRYL1, RBM39, CTTN, RAB8A, SERPINB5, FRK, ATP6V1A, OSTF1, PLG, PDZK1IP1, SEMG1, CFH, PDS5B, TRPV5, GNAQ, C1R, TMEM238, SDF4, PCSK9, SPRR3, TAOK2, HUWE1, SLPI, SMO, ALDH1A3, ITIH2, APOH, GFPT1, SLC36A2, P4HB, TRIM28, PDCD10, VDAC1, GNAI3, SYAP1, KCTD3, CFHR1, APOC1, PPIA, PRKAR2B, HDAC2, SELENOP, AKAP12, FN1, SUB1, RBP4, MSN, ISLR, PGRMC1, CAPZB, MXRA8, LCP1, KLK11, ARL8B, SMTNL2, VMO1, CLCA4, TF, MYH9, ANO6, C1RL, SLC22A8, APOE, CTSA, LGALS3BP, LRP2, CPVL, LYN, TMPRSS2, SCIN, CTSB, LCE1F, HINT1, VTN, PEA15, BAIAP2L1, CAST, FGG, ANXA1, KRT2, PKD2, LAMA5, KRAS, RAB29, EHD4, TSG101, CANX, A1BG, KNG1, TOP1, ZDHHC1, TOM1L1, UNC5CL, PDE8A, SLC22A12, SOD1, SLC9A3, ATP6V0A1, ARPC5, SPARCL1, VCP, PIP, ALB, KRT6A, IST1, ITGB1, SPRR1A, ABHD14B, HNRNPU, NADK, ALDOA, SBSN, GC, EPCAM, KLK1, CPNE6, ANXA13, CD9, PGD, GANAB, CLU, PTPRS, BBOX1, TTYH3, DDAH2, NUCB1, ACTR3, FBLN1, NAPSA, SERPINA1, G3BP1, SH3KBP1, HABP2, ATP1A1, PATJ, ANXA11, MYO1C, MISP3, SERPING1, ZRANB2, ARL13B, EPB41L1, SLC3A2, ATP6V0D1, SMIM24, CTSH, FSTL3, UQCRB, STMN1, ADAM10, SPINK5, AGRN, FLOT2, CETN2, COL6A1, COMP, HMCN1, RNF31, SLC22A5, SMIM1, SLC13A2, SLC2A5, RPTOR, PSAP, MNDA, MGAM, TMEM132A, GAPDH, GPRC5B, STIP1, EIF5B, HSP90AA1, CST6, LBP, TKFC, HSPH1, KLK3, SLC3A1, SPRR2A, USP8, SLC35F6, CAB39, EGF, CRYAB, S100A13, PROSER2, MARCKS, MYO6, CAPN1, ARF6, CCNY, ACP3, FUBP3, CST3, PLD3, SQSTM1, KRT4, SLC34A2, TRIM47, ANXA7, C8A, TXN, COL4A2, MINPP1, PFN1, MBTPS1, VTA1, PKM, TMPO, MPO, PACSIN3, PTPRC, CKB, GAS6, OLFM4, CCDC22, SPP2, RETN, HSPG2, ATP1B1, RNF167, CHMP5, SERPINF1, SEMG2, NID1, SHMT1, SNAP23, SHC1, IDH1, HP, ADAMTSL2, APOD, WASF2, DYNC1I2, SLCO4C1, DKC1, C1S, H1-5, DSG2, CARMIL1, NPM1, SERPINA3, AAMDC, BCR, CTDSP1, RAB11FIP5, PTPRO, PLAU, GPX3, MAPT, S100A6, IGFBP5, LIMA1, CFL1, GGH, GUSB, COL6A3, EPS8L2, NHERF1, ACAT1, MUC6, MMP7, PLBD1, ASPSCR1, PAK1, ALDH1L1, CPNE3, S100A8, CZIB, C7, GPC4, PRRC2C, CD14, IGFBP3, EPS8, ERP44, EPS15, USP14, FOLR1, ASRGL1, EEF2, PPA2, SLC7A8, HSP90B1, B3GNT2, PTPN14, CALR, ENPEP, CUBN, ADAM9, ANXA2, COPA, APCS, MFGE8, GPC3, APOA1, ARHGAP1, ITGB2, VPS37B, COPB2, SLC12A1, CSPP1, PAK2, NDRG1, STK24, TMBIM1, AQP2, MAN1A1, LTF, CYBRD1, CLIC1, KIF12, KRT10, EMX2, S100A9, HNRNPA2B1, TKT, GNAI1, S100P, CD2AP, SRC, ADD3, F11, NAPRT, SLC5A12
Column: mmc4.xlsx-With_Forbidden_Zones_3-Unnamed_1
Caption: Supplementary Data 3

Paper: PMC10165457 (part 2 of 4)
